Gene lists read by software from the paper's tables and supplementary files (Rummagene). Names were converted to human gene symbols, whatever the organism studied; row order is not kept.

Genes (88): ABCC6 ACADM ADAR AIRE ALG12 APC ASB10 ASXL1 ATM BBS10 CBS CDH23 CEP104 CFTR CLCN1 CNGB3 COL4A3 COL9A1 CPLANE1 CTC1 CYP2C19 CYP2C9 CYP2D6 DHCR7 DHTKD1 DMP1 DNAH17 EVC2 FANCA FKBP14 FLG2 G6PD GAA GALC GALT GDF1 GJB2 GNRHR HFE HMCN1 IDUA IL17RA IRAK4 JAGN1 LIPA LIPE LOXHD1 MAN2B1 MCPH1 MMP21 MVK MYBPC1 NAGA NLRP3 NUDT15 OCA2 PER3 PEX6 PIGO PKLR PNPO PRF1 PYGM RNASEH2B ROM1 SEC24D SERPINA1 SLC26A3 SLC3A1 SLC6A19 SLC7A9 SLCO1B1 SPTLC2 STARD9 SUN5 TACR3 TG THAP1 TMPRSS3 TPMT TUBGCP4 TYR USH2A VKORC1 VWF WDR72 WNT10A WRAP53
Column: MGG3-9-e1766.nxml--Variant_information
Caption: variants identified by this panel with the potential to impact a current medication (Table **2**)  Selected pharmacogenetic variants reported by PGx CompleteCYP2C9IFNL3CYP2C19CYP2D6CYP3A4SEPARATE PHARMACOGENETIC TEST NOT DONE

Genes (5): CYP2C19 CYP2C9 CYP2D6 CYP3A4 IFNL3
Column: MGG3-9-e1766.nxml--Gene

Paper: PMC8457704
